Gene lists read by software from the paper's tables and supplementary files (Rummagene). Names were converted to human gene symbols, whatever the organism studied; row order is not kept.

Genes (12): CCL2 CCL5 IL10 IL13 IL17A IL18 IL2 IL4 IL5 IL6 IL7 VEGFA
Column: DataSheet1.docx-5-Parameter_mg_g; DataSheet1.docx-11-Parameter_mg_g
Caption: Click here for additional data file

Paper: PMC8802114
